Paper: PMC8552073
Gene lists read by software from the paper's tables and supplementary files (Rummagene). Names were converted to human gene symbols, whatever the organism studied; row order is not kept.

Column: ncrna-07-00067.nxml--Gene
Caption: to be directly targeted by different miRNAs in diverse cell types, as summarized in **Table 1**  Experimentally confirmed miRNAs targeting components of the cohesin complex and additional accessory proteins involved in cohesion establishmentSMC1ARAD21STAG1STAG2NIPBLPDS5BCDCA5
Genes (7): STAG2 STAG1 PDS5B SMC1A RAD21 NIPBL CDCA5
